Source: Rummagene, which extracts columns of genes from supplementary tables. Genes are given as human symbols even where the study used another organism, and not in the table's order.

Genes (2279): GOLGB1, EGLN3, SACK1A, MAB21L4, TAF1, SLC25A28, SOX21, SELENOH, ARHGEF1, CCDC91, CPXM1, CEP250, PIM1, DAPP1, MIB2, AP2S1, HDAC7, NFIB, TAP1, DSC1, GIGYF2, UQCC1, PIP4K2B, SPARCL1, MAF, EIF4A2, ANKH, STK25, CAV2, NFE2L2, DNAJC7, CELF1, RNF39, PHF1, TP53AIP1, APBB3, ADRB2, LSS, RUVBL2, FUT2, AEBP1, WDR6, CGNL1, JMY, SPSB3, KLF10, PURB, GPC1, NUDT3, GPAT3, TGFBI, SELENOP, MXD4, RNF169, SLPI, AP2M1, MUC21, RASAL1, COL6A2, PTPRE, HSPA5, AIF1L, PLTP, SPINK5, CXCR2, RBM25, CAND1, FBXO32, FOS, CYBA, PGD, UAP1L1, SCNN1B, SUSD6, DPH7, PIM3, MLLT6, ANKRD11, TMEM123, GGNBP2, SUMO3, CD82, DENND10, MDFIC, IFITM3, AFMID, PPP2CB, TTLL3, SESN3, MAPK14, ECM1, CRYBG2, KLF13, TBC1D4, KAZN, WNT5A, RNPS1, FOXK1, IER5, ANXA2, TNFRSF19, CLDN1, LIMS2, KRT78, CBX6, GSN, LGR4, TMEM129, DSC3, CFAP298, OXA1L, AKAP9, NPEPPS, ST13, IVL, STIM1, KRT24, ANKZF1, DRAP1, CYSRT1, FNDC4, IER2, LLGL2, BCLAF1, TNFRSF25, NDUFV1, HSPA1A, ANKRD36C, ADAR, GCLC, WFDC12, ZC3H4, CRIP2, RAB13, EMG1, GSTK1, KLHL2, H2AZ2, RHOB, BEX3, DSG3, IDH3G, MAP3K9, LMAN2, SURF6, PA2G4, TCEA3, RNF11, ITM2B, EHMT2, NCKAP5, GSDMC, SLC61A1, TAPBP, TMEM79, ISG15, SGK1, EIF3G, GGT5, COL5A2, XPC, FAM120A, OCLN, S100A9, SFXN3, RBM39, ETS2, HNRNPH3, ABCA8, TUBB6, OLFM2, SELENOM, DUOXA1, ZCCHC14, LRRC47, SMCHD1, STRN3, LAMA3, HSPD1, CDV3, ATP2A3, TGM1, SPCS3, PRKX, C1R, DTX3, XAF1, BCL10, PTK6, SH3PXD2B, LAMB1, SNAI2, VPS13D, EVL, ELOVL4, ZDHHC13, MAPK8IP3, PPP1R14C, PYCARD, KIAA0930, TIA1, CCL14, PPP2R2A, NCOA1, MBNL2, AMT, EPHB4, A2ML1, CTNNAL1, RHCG, ADIPOR1, ABCC5, KRT1, P2RY1, GEM, ADI1, BRK1, SART3, FTL, CTDSP1, CAMSAP3, SULT1B1, TCEAL4, SNRNP200, MYC, RIPK4, YY1, NCOA7, DUOXA2, ASPN, TIMP3, XRCC5, APCDD1, TREX2, CHMP4B, RNF222, MOB2, PRSS8, EPS8L2, TMEM134, DAPL1, RIOK3, SRSF7, ABHD12, SMARCC2, PTOV1, IGSF8, GATD1, PHIP, PTPN3, MAPK3, FBXW7, ANKRD13D, NAA20, CNBP, CTSK, GIPC1, PFN1, CYTH2, CACNA2D3, ARG2, LYZ, RBM47, RNF145, PTPN13, COL5A3, AMY2B, PDGFRA, SPNS2, ESYT1, DNM1, CIMAP1B, COL18A1, ZSCAN18, CERCAM, PDLIM7, PPP6R2, HSPA8, HS3ST1, TGFA, PADI1, HLA-C, SND1, AAMP, ARPC3, RERE, THBD, RNF216, SMG1, ABCA12, MAN2C1, PPP1R3B, SCD, SCAF11, COX8A, TIMM13, SRSF3, IVNS1ABP, EPHB6, TRIM25, SYVN1, SNRNP70, TRIP6, USP6NL, CDK10, HEBP2, MT1X, RMND5A, PDZRN3, FTH1, SPIN1, EVPL, CXCL13, TP53INP2, NPDC1, MED15, ATRAID, RAD50, KRT16, CRIM1, HOMER2, NXN, ANGPTL4, SH3BGRL2, PUM1, NDFIP2, CDA, MRC2, LRRC15, CORO1A, HLA-DRA, UNC45A, FNDC3B, RTF2, PTGFRN, TPM1, PAWR, CAPN7, ITPR3, RALA, CTNNA1, VAMP2, MAT2A, CARD8, CST6, SEC62, TOP1, ABHD17C, COL5A1, NDUFS2, NAMPT, DYNLL2, MCL1, LMO7, ADNP, PNN, KRT7, THBS2, CAST, TGM3, ETV3, DDIT4, CEBPZ, EID1, BOC, FOXK2, DHRS9, FOSB, TBC1D2B, MAZ, DUSP1, ANXA7, EIF3B, C21orf91, FNBP1, MTSS2, HSBP1, SLC9A3, TMED3, SDC1, CCNL1, TNS4, SCAND1, SPATA20, EYA2, H2AC8, GDPD3, KIFC3, OLFML3, MARVELD1, SMARCE1, EPPK1, DMPK, SESN2, SOX4, GALNS, SLC4A2, RARG, TMX1, MFAP4, ATXN7, RBM3, AMDHD2, WWC1, SQSTM1, VPS45, CCDC6, PELI1, PLXNB2, ATP6V1C2, VANGL2, ELF3, YPEL5, RSRP1, ACER1, GLT8D2, PTPRF, EMP3, SERPINB11, ATP1B1, PTN, IGFL1, DHCR24, SKIC3, AKAP17A, EPHX1, CCNI, OBSL1, MYL12A, H4C5, LRP10, GLYR1, F3, EXT2, S100A12, HNRNPF, SH3RF2, RNF227, POLR2G, MXRA8, ANP32B, TNIP1, LCE2C, RAET1E, PSPC1, QRICH1, RSL1D1, DNAJB11, NPTN, EHD3, ITGB4, PRKD2, DIAPH2, TRIM22, RING1, COX17, TRIM27, SERBP1, GRHL1, EHMT1, PRDX6, CENPP, BLNK, CRELD2, AVEN, EBPL, UBE2I, GOLPH3L, KTN1, SRSF11, ZRANB2, BMERB1, NOP58, CHMP4C, HCFC1R1, CNPY2, HBP1, GSS, MYEOV, ANXA5, EHBP1, SMTN, SLC44A1, ATP1A1, INCENP, H1-0, CEACAM5, SFPQ, VSNL1, PLBD1, DHX32, SERPINB13, IL32, DEK, ST3GAL4, SH3PXD2A, PDGFRB, STARD5, EZR, MCAM, SH3BP2, HMG20B, BRD4, CAPN1, AAAS, TSPYL2, BCL3, CTBP1, GABARAP, NSG1, BCOR, PDCD6IP, SOS2, INTS11, GTPBP6, PPP1CC, COL6A3, GPI, AMOTL2, ZNF185, MXI1, TNK2, BCL6, ZFP91, HMGN3, ERF, SNRPC, LONP2, NISCH, GSTA4, CD63, CBR1, RNF44, SEMA4B, MTA1, KRT14, CDC16, FASTK, PRXL2A, ARPC2, NUBP2, ASH1L, MEF2A, MAP1LC3A, PAX9, AHNAK, KMT2B, BDP1, SELENOO, EIF3M, SNF8, IGFBP2, ATF4, LMF2, PRPF6, TRPM4, NBEAL2, FMOD, HDLBP, LMNA, NUTF2, TAF1C, SQLE, PMEPA1, H4C4, LSR, STAC2, STN1, LRATD2, CLASRP, MAGED1, CAPNS2, ZNF783, GLRX5, ARHGAP32, PDHA1, PDLIM4, ATOSA, EHBP1L1, SMAP2, CRCT1, NDUFB7, FBXL5, UBA52, CREBZF, KIAA1671, IGSF3, ACTR1B, FBXO34, STRAP, POSTN, NFATC4, METAP2, ACTB, ATXN7L3B, LUC7L3, ID3, MTFR1L, SCNN1A, CCDC9, ATP6V1D, PITPNA, FUBP1, COL4A1, EPAS1, TXNIP, MPZ, DCAF8, ANAPC7, HLA-E, NFATC3, FAT2, B3GNT3, CPSF6, EXOSC6, EEF2, SMARCC1, DSG1, TP53BP2, EIF2S3, PLEKHG3, SEPTIN8, POLG, GCN1, SET, RACK1, UBXN6, RASSF5, CTSB, GNA11, LGALS1, CD55, IGFBP5, MT2A, IKBKB, TM7SF2, IP6K2, TP63, EIF4H, MYO1E, UBE2G1, POLR2B, TUBGCP6, ID2, CITED2, RAB35, PLSCR1, SAFB, LAMP1, EREG, MBD6, F11R, TRAF7, MLF2, ARHGAP10, KLHDC4, TSPAN6, PPP4R2, EIF2AK3, PLPP3, SBSN, USF2, STAT6, CLDN7, WSB1, MPST, RAB7A, MAPK13, MTA2, WDR82, EIF3A, SYMPK, ALG13, UTP3, TBCD, TCF20, MTUS1, TNC, TGIF1, ARPC5, LRP1, HEATR1, PTGDS, BTG3, FBN1, MXRA7, MSL1, SOD3, SLC39A13, ENAH, TRIR, ACSS1, FAM180A, JMJD7, CALML5, MAFB, PTMA, HR, CC2D1A, INAFM1, CNKSR3, DNAJC5, TRMT112, UTP6, PITPNM3, ETHE1, VCAN, PURA, SP3, TAGLN2, A2M, SLC75A1, PKD1, SACK1D, MMP2, DOCK9, TGFBR2, FCGRT, CLIC3, PINK1, GPNMB, ITCH, ASAP3, TTC3, TAOK1, EHD2, FGFR2, RGL2, MAL2, NOP53, BRD2, SREK1, FAM174C, RGS3, API5, DKK3, RBM26, SDF4, PWWP3A, MGLL, PRNP, HLA-DPB1, KRT8, ARRDC3, JAG2, NFIC, EEF1G, RND1, DUSP6, MRNIP, ABCA7, DUSP14, CSK, TUFM, BOD1, ARL4C, STRN, IMPA2, DEGS1, UBE2L6, HBS1L, CD68, TMEM184A, DDX42, LRRFIP2, C11orf58, TNS1, RASD1, SPPL2B, ASPSCR1, SRSF1, AHCYL2, CMPK1, SMARCA5, TOP6BL, ITM2A, DMTF1, ACTA2, TSC22D1, DDX24, PTMS, SLC22A17, ATP5ME, MINK1, TXN2, BLVRB, BMAL2, BRWD1, SDR39U1, RBX1, ECE1, ARID1B, PHGDH, KCTD15, TENT5B, TSC22D2, PSMD13, LMO4, LTBP2, ARL6IP5, S100A10, BAHCC1, PGRMC2, SART1, BMS1, PHC3, CCT3, ALDH3A1, LAMA4, CAMK2N1, S100A6, CHD4, NRBP2, LSM7, KLK10, ENO1, ZRANB1, SLC43A3, MT1E, FZR1, DUSP4, WLS, GLTP, CTSD, DOCK1, FKBP9, CALU, UBE2H, GRHL2, ZEB2, ARPC1A, PPIF, TENT5A, HNRNPH1, NOTCH3, PLEKHM2, ZFP64, CSNK1E, IGFBP4, C6orf132, LARP4, DUS3L, ATF3, USP36, NFE2L1, ITPRIP, MTCL1, EXOSC7, CCDC85B, CHD6, SPTAN1, ALKBH5, GRPEL2, THSD4, TRA2A, AVPI1, PCOLCE, SNX17, CUEDC1, KMT2E, ADIPOR2, KIF21A, XPO6, MYH9, CTHRC1, DYNLT3, RAB25, LAMB2, C1S, CD44, PYGL, CHKB, CLCA4, LY6D, SLK, PDCD5, PKP4, SPINT1, RABGGTB, COX5B, RBMS2, SORBS3, HSPB8, MDM4, SPRR1B, ZBED5, MFN2, ZDHHC8, GFOD2, DDX56, SPRR2A, SOCS3, FAM193B, ELOVL1, TJP1, SBNO2, RABGEF1, TRIP10, CD74, CUTA, UBE2B, REX1BD, TESK1, DERL3, NXF1, PABPC1, RNASET2, MSMO1, NTRK2, CD109, AKT1S1, UGCG, SLURP2, ANP32E, TM7SF3, SLC5A1, SON, PTEN, IRF3, CRNN, PCSK5, LUC7L2, ME1, BICD2, EML4, NDUFB6, CTSV, CLTA, CDHR1, LAD1, PRKG1, UBR5, HORMAD1, SLC39A6, TRAP1, KIAA0232, HSPB1, TSG101, IER3, YWHAG, FLG, VIM, GNB1, ITSN2, DSC2, ARLN, RUSF1, RARA, GALNT1, PML, TMEM127, SMAD2, CD79A, KPRP, MFGE8, KCTD12, FAM50A, ARHGEF19, OXSR1, DGKA, TPPP3, MYDGF, FCHO2, GRN, TRIM16, TSC22D3, PRSS3, MAPT, ST6GALNAC2, UQCRB, SERPINB1, PPIB, PTPN1, ZNF385A, COL1A2, ZNF598, LPAR6, ELAVL1, PARK7, GM2A, PDZK1IP1, RORA, PRKDC, CRISPLD2, FBLN1, TMPRSS4, NCDN, HTRA1, UBL3, SERPING1, RANGAP1, SMC1A, NMRAL1, HNRNPAB, SQOR, TCERG1, RNF225, GABARAPL2, PSAP, PGGHG, SORBS1, YJU2B, NUMA1, HOPX, NSMF, SPRR2D, CLCN7, FBXW4, ALDH2, FUBP3, SFRP4, SFT2D2, ORMDL1, DVL3, PRR12, FLOT2, MICALL1, PKP1, DCHS1, ANXA3, EXOC4, SPRY1, RBM6, CLDN4, WDR81, KIAA1217, BLCAP, N4BP3, FLNA, BLZF1, DLGAP4, EEF2K, ALAD, KRT15, CPNE1, EIF4B, MTCL2, DIAPH1, DLX5, TRIM47, PI3, LNX1, EPC2, PCDH1, CAPZA2, DBI, CAVIN1, AGER, NDE1, GDI1, EFS, BBS2, BMP7, ARFGAP1, SLC35C1, ACAP3, SLURP1, FSTL1, PCED1A, H2BC15, CLEC11A, TMPRSS11D, COL3A1, LZTS2, PRR14, UBE4B, SELENOF, PUF60, DDX55, POLR1D, MAFK, STOM, S100A7, HERC4, SYNGAP1, PET100, PRRX1, IL36RN, KLK13, ABCB6, ZFC3H1, PITRM1, GPX3, PHRF1, GADD45GIP1, PSMA1, SERINC5, TPP1, NOTCH1, BCL9L, CDC25B, EPHA2, ACP3, CD81, HK2, PNRC1, MPRIP, NLGN2, DLG5, PLP2, UACA, MAP2K3, PIK3R2, FUT3, NPEPL1, CHP1, NUAK2, ZNF431, NCSTN, ZNRF1, DMAP1, ARAP1, CXXC1, TTC14, MCM3AP, UBP1, TRIM8, LUC7L, SRSF2, HECTD1, PI4KA, FAM110C, UBE2G2, CWH43, KAT6A, ENDOU, CERS3, DAZAP1, SETD5, TIPE3, PLS3, JUNB, VSIG10L, NDUFA10, USH1G, GRK2, VPS26B, MIDEAS, GPRC5A, BGN, MRTFB, SACK1B, SFSWAP, KRT13, RAB5A, SRRT, NT5C2, PHLDB1, C12orf57, HSPA2, P4HA2, DDX23, WIPF1, VOPP1, PIAS3, MBNL1, PRDX5, HDGF, LDB1, MXD3, CASC3, NCBP2, SFTA2, LAMC1, F2R, GAS1, TCF25, USP53, SKI, LGALS3BP, GAS6, CCAR1, MEX3D, CYP26B1, DCN, SUGP2, CRISP3, IDUA, TAP2, NCKAP1, POM121, BRD1, ZNF787, PLEKHG5, TUSC1, EGR1, FERMT1, HNRNPU, CPA3, UBTF, ACAP2, MAP3K11, PABPC4, SLC7A1, ERGIC3, PRPF19, MTPN, CTSZ, CAP1, ABLIM1, KIF1C, CFLAR, HK1, LY6K, CHSY1, RHBDL2, WDR83OS, SERPINB3, MYOF, PNKP, YOD1, SACK1C, SH2B1, WDR11, RAB7B, BZW1, SRPRA, DGCR8, SNX29, SECISBP2, FIS1, SLC25A11, LRPAP1, METRNL, JDP2, PRKRIP1, NR4A2, KMT2D, LRRC20, LPCAT1, DPP9, ACAD11, EIF1B, NAB2, COL1A1, NELFB, ITPR2, DENND2B, PRKCSH, UBE2Z, MEGF6, MYO5A, KLC1, PIDD1, NCOA2, ACOX1, LYPD3, EIF3K, DELE1, NDRG2, FAM43A, GAS7, TOP2B, SUPT6H, BUB3, MATR3, ARF3, KANK2, CELSR1, FMO2, IGF2R, SF3B1, NPC2, FKBP11, ABCF3, LAMB3, CEACAM7, OGA, CSTF3, FBLN2, TMEM259, APOBEC3A, ARAP2, NFAT5, THOC2, GRINA, MYCBP2, RALGDS, SH3BGRL, DMXL1, RAD23A, RCC2, BLTP2, TMEM154, PMP22, NIPAL1, PNISR, RAB2A, TLCD3A, TUBB2A, B4GALT1, BSDC1, H2AC11, SEMA4C, NABP1, NUCLEOLIN, STX16, BCL7C, DENND2C, ITPA, SULF2, SHTN1, CHTOP, NNMT, TTC9, VSIG10, HNRNPR, IL36G, RTN4, MFSD1, STAT2, POLDIP3, ZNF512B, CAV1, FAAH, PRPF3, NPHP3, PTGES2, KIF13B, DNPEP, GNA15, LSP1, MYO15B, FBXW11, RABEP1, SDR16C5, CZIB, HTT, AURKAIP1, TELO2, CIRBP, EBP, GNPTG, CCL19, KDM1A, BBX, CLSTN1, DTX2, PCBP2, ADIRF, DEF6, BAZ1B, PRRC2A, TERF2IP, TWIST2, D2HGDH, ZFP36L2, MYBBP1A, IKBKG, XBP1, MAN1B1, TPBG, KRT5, IL13RA1, HNRNPA2B1, POLR2F, FAM171A2, SLC39A1, PYGB, CDC42BPG, GABBR1, VAV3, TNKS2, PSMA7, GJB2, GMDS, MOV10, CD151, SPRR2G, SMAGP, LENG8, ST14, ACIN1, ABTB3, DHX15, SMARCD2, CNN3, ZBED2, CSAD, XRCC6, MAL, VAMP8, BICDL2, ATG4B, WEE1, ASPRV1, CCER2, CHCHD2, NAPRT, TAX1BP1, DHPS, MZB1, COL14A1, H4C1, DKK4, MYL9, NME3, PLEKHA1, IRF1, COL12A1, CREB3L1, SPTSSA, NOL12, PDLIM2, PPP1CB, PAN3, TOMM7, FUT6, ALYREF, ATL2, ARHGAP5, TRABD, RNASE7, PLEKHG6, P2RY2, AGAP9, CLEC2B, TMPRSS11E, LBH, SERF2, AHR, BPNT2, LCN2, CD9, ANGPTL2, NUPR1, BTBD2, CCDC47, PRRC2B, TPR, NSD3, HSPG2, URB1, MSN, YPEL3, HYCC2, LAMA5, DUOX1, NDUFS6, FLVCR2, IRF9, FPGS, MCC, NBL1, WDR26, TFAP2C, GLG1, GBP6, ZFP36L1, OGT, CLEC14A, SLC47A2, ERBB3, MATN2, SPINK7, ZNF358, PATJ, SHROOM3, H2AJ, RIC8A, AACS, LETM1, IFNAR1, TBC1D9B, ITPKC, IGFBP7, CCT2, CSTB, THY1, GIGYF1, STK38L, KHDRBS1, VPS13C, CYB5R3, NME1, PGRMC1, EMP1, S100A11, RBM17, TMEM230, PALLD, CUL4A, NADSYN1, RNF187, NSUN2, SLC38A2, WWOX, MAVS, EXT1, ZNF428, WDR90, PILRB, SYTL1, ARHGEF18, HLA-A, PSMC5, PCDH7, MYL12B, SLIRP, CHL1, DENND5A, RAB11FIP1, PBX1, ANAPC5, EGFR, XPA, ITPRID2, SSR1, PPP1R9B, ATP5F1B, ATP6V0A4, FAM20A, SRRM2, ODC1, ZZEF1, BTAF1, ARID1A, PACS2, ZNF276, ALDH1A3, AQP1, CFH, DST, DCTN1, RBM12, KAT2A, NKTR, DNAJB1, UBE2E3, MAP7, TNXB, TUBGCP2, CFDP1, HP1BP3, IL18, ARPP19, TXNL4A, MBOAT2, ATP5IF1, NIT2, ZNF609, HOMER3, CBFB, H1-4, ULK3, DYNAP, CEBPA, IFFO2, CDC123, SLC25A23, RCOR3, SLC12A6, H2AC6, PPAN, TM4SF1, IFNGR2, ARL2, NONO, RTRAF, TICAM1, CARHSP1, SOWAHC, MED13L, ZNF740, SOD1, GNE, IFITM1, TACSTD2, PMAIP1, STIMATE, CENPB, IFITM2, MYO1C, SHC1, POLD2, COL16A1, ACADVL, CDC42SE1, CALCOCO1, SOD2, TRIB2, NCOR2, SPON1, ANKRD17, HSP90AA1, PTK2, SEL1L, USP34, ZNF365, SMARCB1, TMEM40, S100A2, IFI6, HNRNPA0, ERO1A, DDX5, BNIP3L, FOXP1, CLPTM1L, DDR1, TPSB2, SAMD9, FOXE1, GPX4, PIK3R1, CUL3, AZIN1, CDSN, KCNJ15, GTF2I, SDC4, KHSRP, NCAPH2, KRT6B, OGN, DNASE1L3, JUN, TNS2, PER2, MFF, CENPT, EXOC3, CDC42EP5, RASAL2, HNRNPD, RILPL1, LAP3, HSF4, SLC6A14, FBH1, THEM5, CCAR2, VPS13B, ALDH3A2, HNRNPUL2, NLRP1, TMEM43, CRYBG1, TCP1, RHOT2, ZCCHC7, MTDH, SPRR3, RAB5B, MUC1, ARHGEF11, CIAO1, GPAA1, TOM1, PCNT, SACK1G, CAPNS1, EPHX3, NSD1, EMILIN1, JTB, TMPRSS11B, TNPO2, TP53, CAPRIN1, ITGAV, PPL, FGFR1, RBM15B, CBX5, DDX54, MRFAP1L1, BSG, SRSF4, DYNC1H1, ERV3-1, SELENOK, G3BP2, LTA4H, PAGR1, LTBP4, UBAP2L, QTRT1, DMWD, ARPC1B, REEP5, RABGGTA, SUPT5H, U2AF2, GTPBP1, HNRNPA3, BANF1, AMFR, ZNF532, NAP1L4, GIT1, ARK2N, PLXNB1, TPM2, CXCR4, RTKN2, CRY2, MGST3, SAFB2, PAXBP1, PSORS1C2, CELSR2, ATP10D, PITX1, CSTA, MUC20, SMC5, CCNL2, MACF1, MCM7, GTF2F1, TMBIM1, EIF1, GOLPH3, PPP1R35, FZD6, RANBP9, CAVIN3, FKBP5, TPRG1, OTOP3, TAGLN, SRSF6, PITX2, ANXA4, CSNK2B, BEX4, CTNNB1, IL36A, TRAK1, UQCRQ, PHPT1, PPFIA1, EEF1B2, MYO6, SH3GL3, NRARP, PADI3, TLN1, PRSS27, RALY, KLK12, SF3A1, FAM3B, KRT80, AFDN, NDST1, LYPD2, RUFY3, DNASE1L2, GLUL, IMP3, H4C8, OAZ2, GPR157, N4BP2L2, OSBPL3, TGOLN2, HCFC1, NECTIN4, VPS53, THRAP3, MORF4L1, PDCD6, ARHGEF7, IDH3B, SHANK3, PTK7, VAT1, PACSIN3, NCK2, BAG1, POLR3D, TNRC18, RAB11A, MPZL3, HMOX1, ADCY4, MAP1B, WNK1, UBE2R2, ASPH, SCAF1, HNRNPDL, PLXND1, FNBP4, POLE3, LCE3D, EEF1A2, CUL9, ZC3H18, DAXX, BPTF, RCN3, NME2, ROBO1, CEACAM1, DPP7, PMF1, HBA2, TLE5, TRAPPC12, PRSS22, MOGS, PRDM1, RNH1, COL4A2, CEBPD, UBXN4, DSP, SLC13A4, LARGE2, LSM14B, YJU2, H2BC5, ERCC5, EXOSC10, ESRP1, SLC37A2, TMEM80, CPEB4, OAT, DDX39B, APEX1, SLC2A4RG, LMNB2, DIDO1, PRPF8, PRPF39, CLU, SLC35E2B, ATN1, MAPKAPK5, CLEC3B, SYNGR2, HCAR2, PGAM1, ADAM33, RARRES2, VGLL4, MAPKBP1, ANKRD10, CRIP1, PICALM, CSNK1G2, FRMD4B, KLK8, FOXO1, FOXN3, CCDC12, PCSK7, S100A14, PCBP1, FOXD1, SCAMP2, SLC38A10, SNCG, NFIX, PRSS23, BCS1L, LYPD5, ATP13A1, ANO1, LTB4R, ADGRF1, LUM, CCT8, IGFBP3, PRCC, TIMP1, CABIN1, UBAP1, PRPF40A, PDZD2, MARCKS, TNKS, RNF208, PLEKHM1, COL7A1, EHF, PLCH2, RAB10, MLLT1, MBD1, BST2, SMAD3, HNRNPLL, SCEL, ANXA11, EPN2, SASH1, ACBD6, RAPGEF3, WDR33, SVIL, EML3, H1-10, ANKRD37, SIAH2, ILF3, ARHGAP17, PPP1R12C, TOB2, NME4, CXCL12, DVL1, LTBP3, WWTR1, HMOX2, SNX9, RIN3, LPIN1, MAPKAPK2, LSM4, ABLIM3, CHAC1, FBXO44, GLI3, MCM5, SH3BGRL3, MMP13, VPS37B, METTL3, MON2, PPP4R3A, BLMH, ARF1, FASTKD4, LZTR1, POLR2H, INF2, TRIM28, AUTS2, KLK7, TMEM45B, VPS36, PON2, DMKN, INO80B, ANXA1, CST3, SAT1, MAML1, ATIC, ANKLE2, MTERF4, NCCRP1, ID1, HNRNPC, SLC12A8, BCL2L1, CTSC, SDCBP2, TRA2B, SNU13, ALOX12, USP22, B2M, COXFA4L3, RBL2, PLXDC2, NARS1, S100A16, HRAS, DDRGK1, UPK3B, SERPINB2, PAFAH1B1, UPP1, ADRM1, COX4I1, APP, CXCL17, ASCC3, JCHAIN, CXCL14, CLDN17, SPRR2F, PSMB4, GJB6, PECAM1, ATG9B, NOP2, GJA1, IL1RN, WNT7B, SLC3A2, NECTIN2, CCDC88C, PRKAA1, PHACTR4, MYO19, ZNF426, DCAF15, PGLYRP3, VEGFA, PTGES3, NUCKS1, GOPC, SZRD1, ARHGAP40, HINT1, FSCN1, AP2A2, CD99, BCL2L13, FUS, DLX3, DNPH1, ANXA6, SUMF2, PAFAH1B2, FARSA, APOE, CDC42BPB, PSCA, DDB2, SERPINF1, ATP9B, SERPINB6, SCARB2, PPP3CB, COLGALT1, PHLDA1, TMPRSS2, PLEC, ADGRL2, CANX, LGMN, KLK11, CA12, RCN2, S100A8, EIF4G2, KLHDC2, BCL11A, RNF213, PRRC2C, CNFN, YWHAH, CTDSP2, SLC25A3, MAPKAP1, COL6A1, PSMA4, ARL6IP4, MIF, IFI16, FAM110A, TEDC1, DDX17, TMOD3, RBM5, NR4A1, GRB7, KDM6B, LCE3E, DHRS1, S100A4, SORT1, CD24, ZXDC, CLCN3, LIMA1, INTS3, MVK, MACROD1, CALD1, PHACTR2, RCOR1, H1-5, RNF168, TAF15, RDH12, KAT2B, LASP1, PLA2G4F, RAB5IF, TXNDC5, AREG, SH2D4A, TMEM165, DDX46, TWF1, LAYN, HEPHL1, OS9, EPS8L1, ITGB1, NIBAN2, AGAP3, PES1, SF1, LAMTOR4, KLK6, SPARC, LAPTM5, TCF7L2, SGMS1, TIAL1, PRP4K, TBX1, NCOR1, KRT18, PBXIP1, KRT4, CLIP1, TENT5C, TAOK2, NFKB2, PDIA4, FKBP10, HEG1, ATP5MC2, TFAP2A, PDS5A, JAG1, DGKQ, CRLS1, HDAC1, PPDPF, LITAF, TXLNA, VPS4B, UBC, DUOX2, PTPA, ARRDC4, RANBP2, PSME2, QSOX1, RGS2, DDB1, KRT2, COMMD4, HLA-F, CFD, RHOD, E2F4, FAM3A, MXD1, ZFAND5, ATXN10, PRDX4, ZMYM2, ARIH1, CD177, GRHL3, CCN2, TMSB4X, ACTN4, CDK4, JUP, TMPRSS11A, NAB1, ITGA6, BCAM, ATP13A4, COL17A1, ADAMTS2, EMC10, SUPT16H, RBM33, IKZF2, EPHX2, BTG2, MAP3K6, NDUFS5, NSMCE4A, C1orf116, VEGFB, HSP90AB1, LOX, ASPG, MYO5B, TMED2, KMT2C, PLK3, USP5, KLK5, ASS1, CYC1, PPP1R3C, FDCSP, TPD52L2, TTC22, BRI3, BET1L, TNPO1, RABAC1, FIP1L1, PCM1, SMARCA2, ZNF638, U2SURP, APOD, KRT10, MACC1, TMEM214, UPK1A, B3GNT8, PHB2, SYNE2, MMP14, IDI1, PORCN, RUNX1, KXD1, TYSND1, GATAD2A, SPRR2B, GAA, SNX1, FLOT1, SPON2, MTG1, POLR3E, SSR4, SLC37A1, DUT, SIVA1, PSIP1, AP1G2, RAB3D, INTS10, RNF141, CNOT1, FAM3D, TSPAN4, HMGB1, BNIPL, RABEP2, HNRNPUL1, DPYSL2, MALL, SEPTIN2, ANKHD1, RND3, OCIAD1, RB1, SDCBP, TSPYL1, NUCB2, COMT, LONRF1, KDSR, GANAB, ATG16L2, CRK, CEP164, ARGLU1, POLR2I, ZBTB4, COL27A1, ECPAS, ATP5MG, COL11A1, SULT2B1, ITGB5, FYRD1, COX6B1, KIFC2, TRMU, RAB11B, EIF4A1, PHLDB2, AKR1C2, QKI, FN1, TOB1, CFAP410, SPTBN1, TCP11L2, CRYAB, SETD3, HMGA1, STX4, GNAS, STK17B
Column: elife-81525-fig1-data1.xls-A1_-_region_7-Unnamed_0
Caption: anatomical regions from a molecular perspective (Figure 1C–E, Figure 1—figure supplements 1 and 2, **Figure 1—source data 1**)  Top spatially variable features in health (referent to Figure 1)

Genes (1590): ITGB8, CRYAB, TWF2, CCL21, XBP1, SPINT1, COBLL1, SOD2, MAN2A1, AFAP1L2, ETS2, ATP5F1B, IGFL1, RRM2, PSMC4, SPON2, TWF1, CHMP4B, MAOA, MT2A, TMED7, NDUFA3, COX6A1, ANGPTL2, ELL2, BMP1, MGAT4B, APLP2, FLNB, SLC1A3, ISG15, ANXA1, HSPA9, JUN, EXOC6B, IFIT5, GSTO1, SMIM15, FGF11, ALS2CL, IVNS1ABP, CXCL14, ADH7, XPC, COL11A1, MBD2, CNOT12, ARHGDIA, EIF4EBP1, ENDOU, UBE2V1, NAA25, MALL, SLC3A2, PMVK, PSMD3, NOXA1, ZC3H12A, KRT2, LRRC59, TMBIM6, CAPZB, HEBP2, CENPX, PGLS, PJA2, ATP5MF, RNF11, NAGK, COL12A1, PFN1, CAPNS1, MAMDC2, EHF, NCLN, AKAP8L, FXR1, COL3A1, TNC, NDUFB10, COMTD1, GRN, PI3, LYPD5, BTG2, EMC7, EMP2, NOP9, SC5D, CHPF, CEBPD, BOC, IGFBP2, NRP2, A2M, PCBD1, SYNGR2, NCDN, ARL4D, CCDC6, TPRG1, RAB14, PHPT1, LCE2C, DHRS7, ATG9B, DNM1, APRT, PLP2, DEGS1, HEPHL1, FAM20A, LTB4R, ITGB1, HS3ST3A1, TMPRSS11B, MT1E, MLLT6, PSMB6, IL36RN, CALD1, FGFR3, NAA50, CRYBG2, IGFBP7, SELENOM, APOL1, PGAM1, BST2, SLC2A1, CRCT1, LYPD2, ZNF207, YWHAH, PFDN5, C19orf53, GLIPR1, AGPS, SLC25A10, ECH1, EPS8L1, KXD1, KLHDC7B, BOP1, PPIF, GJA1, CIRBP, PSMG1, SMTN, GPNMB, PLBD1, POSTN, SFPQ, MMP1, IL4R, HMOX1, THBS2, AEBP2, TNS3, AGRN, LSR, ADAMTS20, HIPK2, MYL12B, SOX2, DMTN, BGN, ATP5F1A, YKT6, SCP2, SUMO1, CRYBG1, METRNL, NDUFS7, ELOVL4, UBE4B, RAB27B, H4C3, IRX5, KRT3, PSMB10, PRRX1, TSN, UBE2K, CDK16, HIF1A, CYP4X1, EXT1, ITGAV, ALDH3A2, H4C5, AURKAIP1, PAPSS1, ZFP36, ST3GAL1, REEP6, COX7B, DDOST, SLC35A2, NET1, RUNX1, ZDHHC3, S100A6, RAB5C, TMEM179B, HLA-C, CNFN, AVPI1, MGST2, PPP4C, GSDMA, RAB2A, SCRIB, AKIRIN2, MZB1, GSTP1, BBOX1, LMF2, UBE2I, NDN, ATP6V0B, CNP, GBP6, CD58, KRT78, NOMO1, IL13RA1, EPGN, TMED10, LYPD3, CEBPA, AP2M1, YPEL3, APP, BZW1, RNF31, CD74, ADAM33, SF3B2, KCTD1, EGR3, PSMD8, OAS2, PML, NR4A1, ETHE1, NAA20, IDS, LAMTOR2, COL14A1, CLDN1, TBL1XR1, FMOD, CRLS1, NPL, BYSL, NDUFS6, PON2, YARS1, DERL3, PGD, EHBP1L1, CFD, PSME2, CCL14, SLC25A39, SRF, BRMS1, HSPA1B, CNKSR1, TTC22, ARF5, TPPP3, MDH2, LRRC75B, SLC1A5, ACTA2, TSC22D3, ADAMTS5, MPZL2, P3H2, PARP14, FTL, COA6, LAMC2, VPS25, IFI6, LAD1, COMMD1, CD47, PHLDA3, SOX21, CTSK, HNRNPDL, RAB35, TALDO1, ANXA3, EMP1, PDLIM2, ADAM23, MYH10, SLC38A1, CBX6, DAZAP1, GLUL, GPR15LG, IARS2, OXA1L, GOT2, BTG3, TMC6, AGPAT3, NDUFA9, CCNB1, ITGA2, KLK12, TWIST2, PLEKHB2, OGT, PIAS3, PPP3R1, ST6GALNAC2, FBLN2, ELF3, UBC, NAP1L4, LCE3D, MMP2, SH3BP4, PSMF1, ITPRID2, A2ML1, CD274, UBA52, IKZF2, KLK6, ACOT7, IL36G, HOPX, HDAC1, CYP26B1, PRLR, ID4, EEF1D, KPNA2, COL6A3, POLR2L, CCER2, NUCLEOLIN, JUP, HLA-DPB1, ZEB2, SMC4, NPEPPS, FAM3B, SSR1, NDRG1, TMBIM1, CHMP3, SEPTIN8, TIMP2, RAVER1, NDUFB9, MLF2, UBE2D2, ENY2, PLXND1, PTHLH, MPZ, MVP, TMEM238, NECTIN4, SERPINB11, CALML5, EIF3I, RGS4, CHCHD2, NSFL1C, PXDC1, VCL, PARD6G, TUFM, VPS4A, RAB3D, TRAF7, IDH2, SLC7A5, TAP2, SLC22A17, CSTB, RNF145, EIF6, ACP1, PDXK, DNAJB6, CIB1, TREX2, OAZ1, ETFB, HADHA, GET3, PARP9, IL20RB, CXCL17, CDC20, STK40, NDRG4, THEM5, E2F2, MACROH2A1, WDFY2, LY6D, CPNE8, H4C9, DKK3, MOB1A, ATP5F1E, APOE, EFNB2, SUSD4, DDX5, SPDL1, POLDIP2, EFNA5, MX2, EPPK1, CCT3, AEBP1, PIM1, RAB4A, H2AC7, TAPBP, WFDC5, GALNT3, EIF4G2, NECTIN1, GBP2, CLTB, HSPE1, RTRAF, MAP1LC3A, S100A14, F11R, LTAP1, CAST, SLC13A5, CCT4, TMED9, RGMA, FUT2, VAT1, ANAPC7, VARS1, TAF10, RPTN, PCOLCE, TM7SF3, LRRC20, ICMT, THOC7, PGM2, DCTN2, ATP1A1, CPXM1, CDK6, AFDN, IL1RN, TSPAN14, RNASEK, PABPC4, PNPO, RIOK3, TOLLIP, ATP6AP2, UBE2C, MXD1, ZYX, CPD, ACADVL, MAZ, PITX1, WDR77, MIF, H4C1, LRRC15, NME2, KLK13, BLVRA, SERPINB3, TUBB6, MICALL1, ILF2, LSM4, STOML2, ALKBH5, PLXNA1, CKAP2, PRC1, BCR, CHCHD10, SIAH2, DSC1, MMADHC, IVL, ABCA12, SNRPF, IL1B, CRAT, RAB5A, GALNT1, DCTN3, ATP5MC3, VCP, KRT16, KLK7, PPL, PLCXD1, LTBP3, COX7A2L, SOCS3, HSPB1, STAT1, EPHA1, FLG, SRC, DCN, KIAA0930, SLC22A23, PRSS27, SURF4, VCAN, IER3, EZR, CFH, SH3GLB1, SNRNP70, KPNA4, MMP28, CD44, COX7C, NFE2L2, SSH3, BAZ1A, TIGAR, ATP5ME, MSN, VAMP3, VEGFA, TNS2, TDRD12, DAG1, ERMP1, REEP4, ASAH1, EPHA7, SPRR2G, TBC1D8, IFFO2, LIMK2, MAP7D1, TACSTD2, MACC1, CITED2, FKBP8, SERPINB5, DNAJC15, MTPN, PTGR1, NT5C, TFCP2L1, PPFIBP1, TGFB3, HERPUD1, PHIP, PARP12, EIF4A1, NDUFB6, KRT8, HEXIM1, WDR27, LCE3E, TSTD1, CTTN, AP2S1, PIGQ, PSMA5, FAT2, RHOV, LSP1, SLC23A2, GJB5, TMEM109, EFS, ULK3, STK11, HNRNPC, SLC25A3, SHMT2, SACK1B, PTGFRN, ITGB4, G6PD, TMPRSS11A, COX8A, TYMS, SLC38A2, TMEM160, TNIK, CALR, CSNK1G2, ECHS1, STMN1, SLIT3, MAPK1IP1L, GID8, SLC25A1, NDUFA11, TMSB4X, ZNF185, TMEM132A, OSGIN1, ANXA9, DUOXA1, SMC1A, NSD2, DUSP1, CD46, NARS1, H2AC21, ASS1, SLURP1, MYL9, FN1, FKBP10, LAMB3, SCO2, PLA2G4D, HDGF, YWHAQ, PGP, CXCL13, COL1A1, GPCPD1, MPC2, NUTF2, HSPA8, LRRK2, KPRP, HACL2, SLPI, PPP4R1, ZBTB44, KCTD15, ZNF787, ZFP36L2, SREBF1, PROM2, EIF3K, XRCC6, TSR3, APOD, PTPA, GPAA1, H3-3B, KRT13, IGFBP4, BANF1, SLITRK6, HTR7, SLC7A1, STRN3, TAP1, TMEM79, SNRPC, MDFI, CDH1, XPR1, FHL2, HLA-DPA1, NHERF1, CRACDL, LAMA4, PRKAR2A, PRSS22, IL11RA, CYCS, CD99, CTSB, HK1, MALT1, SGPP2, CERS4, RAB1B, CIMAP1B, SLURP2, LGALS9C, CAP1, AGPAT2, FDX1, SNCA, ATP5PD, ARRDC3, TOP1, COXFA4L3, FCGRT, SLC47A2, NDUFA7, MYD88, CAV2, KIF20A, SF3B5, MICOS10, RABL6, HMGXB3, EIF2AK2, PLIN3, PSMA2, ADSS2, FOSB, SAMHD1, GJB3, LMO7, STON2, CDKN1A, DOHH, RAB22A, FBXW2, AKR1A1, PRPF19, SPRR1B, KRT76, NDUFS5, ARHGEF4, GCLM, CMPK1, CAPN2, CLU, NDUFA8, DHRS3, ABCA13, HRAS, TAGLN, SKIC2, MAP3K1, H2BC5, LUM, RTP4, TP63, PDZRN3, BNC1, LAMTOR1, C1S, LMAN1, ADM, CAVIN1, WDR43, HLA-DRA, PRKG1, COQ4, TTLL12, PRSS23, HMGN3, SIRPA, BCAM, IQGAP1, ITM2A, CYP24A1, COA3, IGSF3, EPB41L1, TRIM29, ACAA2, TOMM6, SNX21, ALYREF, SEPTIN9, JPT2, RNF187, ABCF2, LPAR5, GRSF1, GSKIP, PLS3, LENG8, STAC2, HPGD, UGP2, KRT4, MGST3, TUBB2A, SEMA3F, APEH, IRX4, GNL3, HSD17B10, ALDH3A1, PPP1R3C, ATF7IP, BAP1, ALDH9A1, SNRPD1, PALLD, TIMP3, SLC26A2, SET, FH, HS3ST6, RNF222, IFIT1, VIM, UQCR11, MDM2, COPE, VPS53, TUSC3, COL1A2, GPX3, ENDOG, CYC1, RCN3, NDUFC1, GALNT2, CLEC3B, DAB2IP, LGALS1, OCLN, WWTR1, S100A2, RHOD, GHITM, SLC44A1, ARPC1B, CLCA2, TGM5, CDSN, RUFY3, GABARAPL2, TIMM10, DMPK, COX6C, CDC42EP1, MAP1B, WFDC12, ALOX12, P4HA2, PFKP, TKT, GSDMC, OGN, NDUFS4, DERA, COX6B1, LRRFIP1, VANGL2, NIPAL2, ARHGEF7, MARK3, SERINC2, GNLY, SRSF11, PDGFRB, FOSL2, RNPEP, SQSTM1, SLC24A3, RBBP7, IFI16, PUF60, RNF126, RND3, LSM12, DCXR, ITGB6, CDA, H4C4, ANKRD29, NIBAN2, KRT6B, ASPN, MID1IP1, CSDE1, CD79A, TXNDC17, SLC38A5, MT1X, FBLIM1, TENM2, PSMB4, NDUFB11, PAFAH1B2, TRAPPC3, COMT, H3C4, XAF1, SPPL3, PRKX, ZNF783, CALCOCO1, MYH14, PRXL2A, USP31, TENT5B, VLDLR, SMOX, FSCN1, GRHL2, AQP1, CNN2, TK1, BLOC1S2, EIF3D, AJUBA, BCAT2, SPNS2, CCT7, SRSF8, PLAAT4, EIF4A3, ROMO1, SERTAD2, LMAN2, TPSB2, CDC50A, JPT1, JCHAIN, ARL6IP5, SATB1, PLPP3, MCAM, YWHAB, VAMP8, WDR91, HNRNPK, KPNA3, KLF5, WNT10A, MYL12A, RCN2, TNFAIP1, HSPA4L, OGFR, MBNL1, MFN2, S100A11, ZNF460, OCIAD1, BABAM1, EMC10, AADAT, ZNF219, RASSF10, STRAP, YWHAG, SERPINB1, RALY, FLOT2, JUNB, FOS, LRATD1, TRPV3, HAS3, TMEM134, CYB5R1, HSPA1A, SCRN1, MYCL, BCAP31, MED13L, PCNA, WDR83OS, FIBIN, DST, TOP2A, S100A13, TUBA4A, TGM7, COL7A1, ATIC, HK2, PFDN2, FOXD1, EVPLL, RSAD2, NAMPT, DNASE1L1, ANKRD9, AHNAK2, NHP2, ARPC3, AP5M1, P2RY1, ATXN10, LPGAT1, CTHRC1, CPNE3, CPNE1, NR2F6, SNF8, NEDD8, TIMM13, ADH5, SPINK7, SUSD6, PLEKHG3, PITX2, MAPKAPK2, ARHGAP23, GDI2, CTNND1, ARPC2, COX4I1, SLCO2A1, ID1, LTA4H, SF3B6, NMI, GADD45GIP1, TAGLN2, UBE2L6, PSMB5, ELAVL1, ROGDI, CKB, RHOB, IFI27, SERPINE2, JMY, SPINK5, BLCAP, ADAM28, CLEC7A, UBE2Z, H2BC3, FBXL19, NFKB1, IFI44, PSORS1C2, TGM3, PSMB1, PSMB8, PRIMA1, MPP7, JOSD2, KDELR1, SH3BGRL, SDR9C7, EIF4A2, SLC20A2, RBP1, H2AC8, TOM1L2, NUDC, RARS1, SERBP1, ZNF462, SRD5A1, TPBG, DUOX1, PEBP1, DSG2, ATP5F1D, CD9, IRAK1, PNPLA2, CLSTN1, H1-5, PSMB2, LSM7, IRX3, PBX1, MN1, C1R, PTGDS, CRIP1, SCARB2, ODC1, PRRG4, S100A4, SDC1, DDB1, VDAC2, AKR1B10, CAPG, TYMP, RIPK4, BMP7, IDH3G, EOGT, CSTA, SEPTIN10, DUOX2, S100A10, RALB, CD82, CCNA2, CDH3, SSR3, EXOC2, FCHSD1, RAPGEFL1, INF2, CD151, SYPL1, YOD1, SRSF5, DNASE1L2, IQANK1, TM9SF2, UBTF, BNIP3L, ADCY4, H4C8, DCUN1D3, HECTD1, CCT2, IRF3, TMC4, CLEC11A, FBXW5, MCC, ENO1, HNRNPAB, PKP3, H2AC11, SMAD1, DMKN, ARPC1A, RBBP6, THBD, VSNL1, GLUD1, MORC3, QSOX1, HACD2, PRDX5, ODAM, PPP6R1, ACTN1, SASH1, EIF3B, H2BC13, UQCRQ, GGT5, HINT1, DYNLT1, PSMA3, MFAP2, DVL1, TP73, LMO4, RNASE1, MAFB, ANAPC11, PLCH2, ACTN4, TBC1D2, TPM1, KLHL24, CLTC, COL5A2, GUK1, ZNF451, ENTPD7, ARPP19, LTB4R2, TRIM28, PPP1CA, RAB25, CDC42EP4, WDFY4, CCND2, WDR5, LMNB2, SPRR2F, SREBF2, MFAP4, ARRDC4, ITGA3, KLK10, SCPEP1, LGALS3BP, MARK1, PFKL, ERRFI1, DLX3, UBA1, POLR2A, TGM6, TAMALIN, H3C10, KCNJ15, FXYD3, SLC16A1, VSIG10L, EFHD2, SFRP4, ATP5PB, PDCD4, C12orf75, UQCRC1, PSMD14, HSPB8, UQCRB, RALA, IFNGR1, ITGA6, FAM43A, AMD1, C19orf33, SAMD1, GMNN, KRT15, ZFAND5, ASPRV1, CCND1, SPARC, ASF1B, ALOX12B, NUDT22, GPR153, TNS4, FKBP1A, CELSR1, NHSL3, RREB1, TMEM147, RASAL1, SH3BGRL3, MEAK7, LDOC1, H2BC15, STARD10, CD36, PEG3, TP53INP2, H3C11, HSP90AB1, ACO2, EIF2S1, COX16, MAST4, PKP1, NDUFA1, CCL5, ANP32B, ZFAND6, PLAU, PSAP, BOK, MDFIC, IER2, DYNLT3, NFATC4, GALNT5, ATP6V1F, ADIRF, LAMA3, CLPP, LY6E, EIF2S3, NPNT, PDLIM4, PNRC1, NDFIP2, CCT5, NCCRP1, IFITM3, TTC9, ID3, AQP3, PRDM1, SPRR2B, DDX21, POF1B, MTSS1, FAM20C, RAC1, ZBTB4, GSR, ATG9A, TRAPPC1, CASP4, CBLB, MXRA8, DENND6A, ARF1, KRTDAP, CXCL12, H1-0, IRF6, RAB21, ARPC5, COX7A2, OTOP3, FAM117B, EBNA1BP2, NDRG2, SPINT2, SNRPB, TNFAIP2, KIF1B, NBL1, DDIT4L, SPRR2D, SLIRP, SESN3, KRT80, HLA-DQA1, STXBP2, CHMP4C, KRT10, BLNK, SACK1H, TSPO, DNASE1L3, SLAIN2, TNFRSF1A, ABHD2, FABP5, COL6A2, EML2, PPP1CB, FLII, APOBEC3C, AMOTL2, KLK14, KLHDC8B, CHP1, ATP6V1E1, LRP1, TMEM45A, SNX9, SMC5, C11orf96, BHLHE41, POMP, APOL6, CCN1, IDH3B, FGFBP1, ILRUN, DR1, NDUFAB1, TGIF1, COPS6, RPN2, IMPA2, PTPN13, PALMD, KCNK6, UNC5B, COL6A1, LAMP2, KRT1, NFKBIZ, RIN2, TNFSF10, UCHL3, FAR1, HLA-DQB2, PECAM1, PPP1R13L, MYOF, SBSN, AP3D1, UBL5, CAV1, HNRNPU, PSMA4, FAM3D, DYNLL1, MXI1, COL4A5, NDUFA12, RAB7B, UBAC1, LAPTM4B, POLR2I, STAP2, SEC14L2, EPSTI1, UGCG, MUC21, DHRS1, SHISA5, NDEL1, VDAC1, ATOX1, FBN1, BSG, YME1L1, C6orf62, DENND2B, COL16A1, EIF3M, CLDN4, OCIAD2, SCD, TENT5C, CCL19, TFG, DSG3, SYTL1, JAG2, YWHAE, COX6B2, PLD1, GFOD2, TAX1BP3, MX1, H2AX, DSG1, VANGL1, MAL2, NMT1, LGR4, NPDC1, PTTG1, CRABP2, NACC1, CLIP4, SLC12A2, TBL3, CHST15, DSC3, KRT18, LCN2, ATP6V1C2, RBM8A, ODAPH, COPS5, MIA2, SLC9A3, NBEAL2, TFRC, CRISPLD2, RNF141, SYNPO, MMP13, CYP2S1, CNTNAP2, FMO2, TGFBR1, MTA2, TRMT112, FSTL1, NDUFA13, PPP1R15A, JAG1, MAP3K4, IL36A, RTL8C, PPA2, DAAM1, YRDC, SRSF9, S100A7, ST14, PTN, CREBZF, MAL, SAA1, UBB, CCNJL, KCTD12, ATP5MG, DBNDD1, WDR1, SOD3, DDB2, CYP4F22, CLIC1, CD24, GPI, TXNDC5, FARSA, HSPH1, ATP5PF, SUMO3, IFITM1, PIP4K2C, ARGLU1, TP53I3, FDCSP, CLEC14A, CRNN, NRCAM, HSPA4, CBR1, TENT5A, SERPINF1, ANXA2, COX5A, MAPRE1, BHLHE40, LIPK, MAPK3, HS3ST4, METAP1, MYO15B, SLC35F6, WASF2, RFFL, TMEM184A, SERPINB2, TM4SF1, PRR5L, EGR1, WSB2, NCSTN, INAVA, HES2, TRIM26, USB1, XRCC5, PC, PER2, SLC7A11, TMEM87B, PMP22, TNFRSF21, HMGB1, PDCD5, CWH43, DUSP7, PIN1, RFX2, EPS8L2, H2AC4, MTCH2, OAS3, GPC1, SEC61A1, LONRF1, SYAP1, ADI1, SEM1, TPD52L1, NDST1, GCLC, MYH9, BAIAP2, LARP1, HGS, FYRD1, ENTPD1, DHCR24, FBLN1, PSME1, PSMB3, SQOR, SPON1, PYGL, PTPRF, CNDP2, GNA15, SEMA4B, PSMA7, PDLIM5, TXN, AGPAT4, S100A16, GSN, NUSAP1, VASN, ZBTB7C, RARRES2, RASD1, NDUFS3, MACF1, EEF1B2, H2BC17, DDR1, COX5B, COL18A1, SH3RF2, CDCP1, SELENOH, CLDN7, KRT23, RORA, RRAS, HSBP1, SLC16A9, ZDHHC5, RNF225, NAV2, CRYGS, CAPN1, SH3PXD2A
Column: elife-81525-fig1-data1.xls-A1_-_region_9-Unnamed_0
Caption: anatomical regions from a molecular perspective (Figure 1C–E, Figure 1—figure supplements 1 and 2, **Figure 1—source data 1**)  Top spatially variable features in health (referent to Figure 1)

Paper: PMC9897724 (part 3 of 4)
